Paper: PMC12037559
Source: Rummagene, which extracts columns of genes from supplementary tables. Genes are given as human symbols even where the study used another organism, and not in the table's order.

Column: Table1.xlsx-Table_S2-Unnamed_11
Genes (24): ACAD10 ACSL5 ARHGAP42 ATP2A2 BET1L BMP2 CCDC63 CUX2 DUSP10 GATA3 GIT2 HECTD4 NAA25 OAS1 PARP11 PITX1 POU5F1B RAD21 RPH3A SH2B3 SMAD7 TCF7L2 TMX4 UTP23

Column: Table1.xlsx-Table_S4-Unnamed_11
Genes (19): ACAD10 ALDH2 ATP2A2 BET1L CCDC63 CDKN2A CDKN2B CUX2 GATA3 GIT2 GNAS HECTD4 NAA25 NT5C2 OAS3 PHETA1 RPH3A SH2B3 TPCN1

Column: Table1.xlsx-Table_S5-Unnamed_11
Genes (14): ACAD10 BET1L BMP2 CCDC63 CDKN2A CDKN2B CUX2 HECTD4 IFT81 NAA25 NT5C2 OAS1 RPH3A TCHP
